Paper: PMC6026597
Source: Rummagene, which extracts columns of genes from supplementary tables. Genes are given as human symbols even where the study used another organism, and not in the table's order.

Column: medscimonit-24-3946.nxml--Antibody
Caption: Detailed information of antibodiesZO-1Claudin-5OX-2Cy3-labeled goat anti-rabbit IgGCy3-labeled goat anti-mouse IgGGRP78XBP-1p-PERKPERK antibodyp-eIF2αeIF2αATF4CHOPBcl-2BaxGoat anti-rabbit IgG-HRPGoat anti-mouse IgG-HRPβ-actinCD29CD44CD45CD90CD34
Genes (12): ITGB1 DDIT3 CD200 ATF4 BCL2 CD34 TJP1 CD44 THY1 PTPRC XBP1 HSPA5
